Source: Rummagene, which extracts columns of genes from supplementary tables. Genes are given as human symbols even where the study used another organism, and not in the table's order.

Genes (570): AASS, ABCA6, ABCA8, ABCA9, ABLIM3, ACACB, ACKR1, ACSS2, ACVR1C, ADAM33, ADAMDEC1, ADAMTS5, ADCY4, ADGRA2, ADGRF5, ADH1B, ADH1C, ADH5, AHNAK, AKAP12, ALDH1A2, ALDH1L1, AMOTL2, ANGPTL1, ANGPTL2, ANKRD29, ANKRD35, ANLN, ANO6, ANTXR2, ANXA1, ANXA11, AOC3, APCDD1, APOD, AQP1, ARHGAP20, ARHGAP6, ARHGEF40, ARID5B, ARLN, ARMCX4, ARRB1, ASF1B, ASPM, ATAD2, AURKA, AURKB, BICC1, BIN1, BIRC5, BLM, BORA, BTBD7, BTNL9, BUB1, BUB1B, C14orf180, C1R, C4orf46, C6orf89, C8orf88, CA4, CAV1, CAV2, CAVIN1, CAVIN2, CBX7, CCDC167, CCDC178, CCDC3, CCDC50, CCL14, CCM2L, CCN4, CCNA2, CCNB1, CCNB2, CCNE2, CCNL1, CCT3, CD248, CD300LG, CD302, CD36, CDC14B, CDC20, CDC45, CDCA3, CDCA5, CDCA8, CDH5, CDK1, CDKN3, CDO1, CDT1, CENPA, CENPE, CENPF, CENPM, CENPN, CENPU, CEP55, CEP68, CES1, CFD, CFH, CHD9, CHL1, CHRDL1, CIDEA, CIDEC, CISD2, CKS2, CLDN5, CLEC3B, CLIC5, CLMP, CLU, CNRIP1, CNTNAP3, COL10A1, COL14A1, COL6A6, CORO2B, COX7A1, CREBRF, CRIM1, CRYBG3, CSE1L, CTPS1, CXCL10, CXCL12, CYBRD1, CYGB, CYYR1, DAAM2, DAB2, DAP3, DBF4, DCAF13, DCLK1, DCN, DCTPP1, DCUN1D3, DDIAS, DDR2, DDX39A, DEPDC1, DIPK2B, DIXDC1, DLC1, DLGAP5, DNAAF9, DORIP1, DPT, DPYSL2, DTL, E2F8, EBF1, EBF2, ECM2, ECRG4, ECSCR, ECT2, EDNRB, EEPD1, EFEMP1, EFEMP2, EGFLAM, EHD2, EMCN, EMP1, ENAH, ENPP2, EOGT, EPS15, EPSTI1, ERG, ETNK1, ETS2, EZH1, EZH2, F3, FABP4, FAM13C, FAM162B, FAM20A, FAM43A, FANCI, FAXDC2, FBLN5, FEN1, FER, FEZ1, FGF2, FHL1, FIRRM, FLRT2, FMO2, FOXM1, FOXN3, FOXO1, FOXP1, FOXP2, FREM1, FSAF1, FSTL1, FXYD1, G0S2, GALNT15, GALNT16, GAS1, GAS6, GAS7, GCOM1, GEMIN6, GGTA1, GHR, GIMAP8, GINS1, GJB2, GNAL, GNAQ, GNG11, GPAM, GPC3, GPD1, GPIHBP1, GPR146, GPRASP1, GPX3, GSN, GSPT1, GSTM5, GTSE1, GYPC, H2AZ1, HBB, HELLS, HIC1, HLF, HMGA1, HMGB3, HMMR, HOXA5, HOXA7, HSPA12B, HSPB2, HSPB6, HSPB7, HYCC1, ID4, IFI30, IGF1, IGFBP6, IGIP, IGSF10, IL11RA, IL33, INHBA, INHBB, INMT, INPP1, INTS8, IQGAP3, ISG20L2, ITGA1, ITGA7, ITIH5, ITM2A, ITSN1, JAM2, JAM3, JPT1, KANK3, KCTD10, KCTD12, KIF11, KIF14, KIF20A, KIF23, KIF2C, KIF4A, KIRREL1, KLHL29, KNL1, KNOP1, KPNA2, LAGE3, LAMC1, LCA5, LDB2, LEP, LEPR, LEPROT, LETMD1, LHFPL6, LIFR, LIMS2, LIPE, LMNB1, LMO2, LMOD1, LPAR1, LPAR6, LRCH1, LRRN4CL, LSM4, LTBP4, LYRM9, LYVE1, MAB21L1, MACROH2A1, MAD2L1, MAF, MAMDC2, MAOA, MCM2, MEIS2, MELK, MEOX1, MFAP4, MICU3, MKI67, MME, MMP11, MMP9, MMRN2, MND1, MOB3B, MRAP, MRGPRF, MRS2, MSRB3, MTFR2, MTHFD2, MTURN, MYCT1, MYH11, MYL9, NATD1, NDC80, NDN, NDRG2, NECAB1, NEK2, NFATC2IP, NOSTRIN, NPR1, NRN1, NSD2, NTRK2, NUF2, NUSAP1, OAF, OGN, OIP5, OLFML1, OLFML2A, OMD, ORC6, OSR1, P2RY12, P3H2, PABIR1, PACC1, PAFAH1B1, PAFAH1B3, PALM2AKAP2, PALMD, PAMR1, PARP1, PARVA, PBK, PCK1, PCLAF, PCNA, PCNX1, PDE2A, PDE7B, PDGFD, PDGFRA, PEAR1, PELI2, PER1, PER2, PER3, PGM5, PHYHD1, PID1, PIK3R1, PIMREG, PLA2G12A, PLAC9, PLEKHH2, PLIN1, PLIN4, PLPP1, PLPP3, PLSCR4, PNP, PNPT1, POLE2, POU6F1, PPARG, PPP1R12B, PPP1R14A, PRC1, PREX2, PRIMA1, PROS1, PRR11, PRRG3, PSRC1, PTEN, PTPN21, PTPRB, PTTG1, PURA, PYCR1, RAB22A, RABIF, RACGAP1, RAD51, RAD51AP1, RAP1A, RAPGEF3, RASIP1, RBMS2, RBMS3, RBP4, RCBTB2, RECK, RFX2, RGL1, RHOJ, RILPL2, RMI2, RNASE4, RNASEH2A, RNF150, ROBO4, RRM2, RRP15, RUMY1, RUNX1T1, S100P, SAA2, SACK1D, SAP30L, SASH1, SCARA5, SCN4B, SCRN2, SELENOI, SEMA3G, SERPING1, SETBP1, SFRP1, SGO2, SH3BGRL2, SH3D19, SHE, SIK2, SLC16A3, SLC19A3, SLC52A2, SLIT3, SMARCA2, SMOC2, SNRPG, SNTB2, SNX1, SNX33, SORBS1, SOX7, SPAG5, SPRY2, SPTBN1, SQLE, SRPX, SRSF8, SSPN, SSX2IP, STARD13, STAT1, STAT5B, STIL, STMN1, STX12, SVEP1, SYN2, SYNE3, SYNPO2, TACC1, TACC3, TBCE, TBX15, TCEAL7, TEF, TFPI, TGFB1I1, TGFBR2, TGFBR3, THRSP, THYN1, TIAL1, TIMELESS, TIMM17A, TIMP4, TINAGL1, TK1, TM4SF18, TMEM132C, TMOD1, TMPO, TMT1A, TMTC1, TNFSF12, TNMD, TNS1, TNS2, TNXB, TOMM7, TOP2A, TP53RK, TPM3, TPX2, TRARG1, TRIM59, TRIP13, TRPC1, TSC1, TSHZ2, TSLP, TSPAN7, TTC28, TTK, TXNIP, UACA, UBE2C, UBE2S, UBE2T, UBE2W, UCHL5, UGGT1, UHRF1, USP47, USP53, UTRN, VAPA, VEGFD, VGLL3, VPS36, VWF, WDFY2, WDR12, WLS, YAP1, ZBTB16, ZBTB20, ZBTB4, ZC3H6, ZCCHC24, ZFP36L2, ZHX3, ZNF106, ZWILCH, ZWINT
Column: oncotarget-08-14003-s003.xls-795_probe_IDs-Unnamed_1

Genes (560): AASS, ABCA6, ABCA8, ABCA9, ABLIM3, ACACB, ACKR1, ACSS2, ACVR1C, ADAM33, ADAMDEC1, ADAMTS5, ADCY4, ADGRA2, ADGRF5, ADH1B, ADH1C, ADH5, AHNAK, AKAP12, AKR1C1, AKR1C2, ALDH1A2, ALDH1L1, AMOTL2, ANGPTL1, ANGPTL2, ANKRD29, ANKRD35, ANLN, ANO6, ANTXR2, ANXA1, ANXA11, AOC3, APCDD1, APOD, AQP1, ARHGAP20, ARHGAP6, ARHGEF40, ARID5B, ARLN, ARMCX4, ARRB1, ASF1B, ASPM, ATAD2, AURKA, AURKB, BICC1, BIN1, BIRC5, BLM, BORA, BTBD7, BTNL9, BUB1, BUB1B, C14orf180, C1R, C4orf46, C6orf89, C8orf88, CA4, CAV1, CAV2, CAVIN1, CAVIN2, CBX7, CCDC167, CCDC178, CCDC3, CCDC50, CCM2L, CCNA2, CCNB1, CCNB2, CCNE2, CCNL1, CCT3, CD248, CD300LG, CD302, CD36, CDC14B, CDC20, CDC45, CDCA3, CDCA5, CDCA8, CDH5, CDK1, CDKN3, CDO1, CDT1, CENPA, CENPE, CENPF, CENPM, CENPN, CENPU, CEP55, CEP68, CES1, CFD, CFH, CHD9, CHL1, CHRDL1, CIDEA, CIDEC, CISD2, CKS2, CLDN5, CLEC3B, CLIC5, CLU, CNRIP1, CNTNAP3, COL10A1, COL6A6, CORO2B, COX7A1, CREBRF, CRIM1, CRYBG3, CSE1L, CTPS1, CXCL10, CXCL12, CYBRD1, CYGB, CYYR1, DAAM2, DAB2, DAP3, DBF4, DCAF13, DCLK1, DCN, DCTPP1, DCUN1D3, DDIAS, DDR2, DDX39A, DEPDC1, DIPK2B, DIXDC1, DLC1, DLGAP5, DNAAF9, DORIP1, DPT, DPYSL2, DTL, E2F8, EBF1, EBF2, ECM2, ECRG4, ECSCR, ECT2, EDNRB, EEPD1, EFEMP1, EFEMP2, EGFLAM, EHD2, EMCN, ENAH, ENPP2, EOGT, EPS15, EPSTI1, ERG, ETNK1, ETS2, EZH1, EZH2, F3, FABP4, FAM13C, FAM162B, FAM20A, FAM43A, FANCI, FAXDC2, FBLN5, FEN1, FER, FEZ1, FGF2, FHL1, FIRRM, FLRT2, FMO2, FOXM1, FOXN3, FOXO1, FOXP1, FOXP2, FREM1, FSAF1, FSTL1, FXYD1, G0S2, GALNT15, GALNT16, GAS1, GAS6, GAS7, GCOM1, GEMIN6, GGTA1, GHR, GIMAP8, GINS1, GJB2, GNAL, GNAQ, GNG11, GOLGA8H, GPAM, GPC3, GPD1, GPIHBP1, GPR146, GPRASP1, GPX3, GSN, GSPT1, GSTM5, GTSE1, GYPC, H2AZ1, HBB, HELLS, HIC1, HLF, HMGA1, HMGB3, HMMR, HOXA5, HOXA7, HSPA12B, HSPB2, HSPB6, HSPB7, HYCC1, ID4, IFI30, IGF1, IGFBP6, IGIP, IGSF10, IL11RA, IL33, INHBA, INHBB, INMT, INPP1, INTS8, IQGAP3, ISG20L2, ITGA1, ITGA7, ITIH5, ITM2A, ITSN1, JAM2, JAM3, JPT1, KANK3, KCTD10, KCTD12, KIF11, KIF14, KIF20A, KIF23, KIF2C, KIF4A, KIRREL1, KLHL29, KNL1, KNOP1, KPNA2, LAGE3, LAMC1, LCA5, LDB2, LEP, LEPR, LEPROT, LETMD1, LHFPL6, LIFR, LIMS2, LIPE, LMNB1, LMO2, LMOD1, LPAR1, LPAR6, LRCH1, LRRN4CL, LSM4, LTBP4, LYRM9, LYVE1, MAB21L1, MACROH2A1, MAD2L1, MAF, MAMDC2, MAOA, MCM2, MEIS2, MELK, MEOX1, MFAP4, MICU3, MKI67, MME, MMP11, MMP9, MMRN2, MND1, MOB3B, MRAP, MRGPRF, MRS2, MSRB3, MTFR2, MTHFD2, MTURN, MYCT1, MYH11, MYL9, NATD1, NDC80, NDN, NDRG2, NEK2, NFATC2IP, NOSTRIN, NPR1, NRN1, NSD2, NTRK2, NUF2, NUSAP1, OAF, OGN, OIP5, OLFML1, OLFML2A, OMD, ORC6, OSR1, P2RY12, P3H2, PACC1, PAFAH1B1, PAFAH1B3, PALMD, PAMR1, PARP1, PARVA, PBK, PCK1, PCLAF, PCNA, PCNX1, PDE2A, PDE7B, PDGFD, PDGFRA, PEAR1, PELI2, PER1, PER2, PER3, PGM5, PHYHD1, PID1, PIK3R1, PIMREG, PLA2G12A, PLAC9, PLEKHH2, PLIN1, PLIN4, PLPP1, PLPP3, PLSCR4, PNP, PNPT1, POLE2, POU6F1, PPARG, PPP1R12B, PPP1R14A, PRC1, PREX2, PRIMA1, PROS1, PRR11, PRRG3, PSRC1, PTEN, PTPN21, PTPRB, PTTG1, PURA, PYCR1, RAB22A, RABIF, RACGAP1, RAD51, RAD51AP1, RAP1A, RAPGEF3, RASIP1, RBMS2, RBMS3, RBP4, RCBTB2, RECK, RFX2, RGL1, RHOJ, RILPL2, RMI2, RNASE4, RNASEH2A, ROBO4, RRM2, RRP15, RUNX1T1, S100P, SACK1D, SAP30L, SASH1, SCARA5, SCN4B, SCRN2, SELENOI, SEMA3G, SERPING1, SETBP1, SFRP1, SGO2, SH3BGRL2, SH3D19, SHE, SIK2, SLC16A3, SLC19A3, SLC52A2, SLIT3, SMARCA2, SMOC2, SNRPG, SNTB2, SNX1, SNX33, SORBS1, SOX7, SPAG5, SPRY2, SPTBN1, SQLE, SRPX, SRSF8, SSPN, SSX2IP, STARD13, STAT1, STAT5B, STIL, STMN1, STX12, SVEP1, SYN2, SYNE3, SYNPO2, TACC1, TACC3, TBCE, TBX15, TCEAL7, TEF, TFPI, TGFB1I1, TGFBR2, TGFBR3, THRSP, THYN1, TIMELESS, TIMM17A, TIMP4, TINAGL1, TK1, TM4SF18, TMEM132C, TMOD1, TMPO, TMT1A, TMTC1, TNFSF12, TNMD, TNS1, TNS2, TNXB, TOP2A, TP53RK, TPM3, TPX2, TRARG1, TRIM59, TRIP13, TRPC1, TSC1, TSHZ2, TSLP, TSPAN7, TTC28, TTK, TXNIP, UACA, UBE2C, UBE2S, UBE2T, UBE2W, UCHL5, UGGT1, UHRF1, USP47, USP53, UTRN, VAPA, VEGFD, VGLL3, VPS36, VWF, WDFY2, WDR12, WLS, YAP1, ZBTB16, ZBTB20, ZBTB4, ZC3H6, ZCCHC24, ZFP36L2, ZHX3, ZNF106, ZWILCH, ZWINT
Column: oncotarget-08-14003-s003.xls-Fold_Change-Unnamed_4; oncotarget-08-14003-s003.xls-Fold_Change-Unnamed_11; oncotarget-08-14003-s003.xls-Fold_Change-Unnamed_18; oncotarget-08-14003-s003.xls-Fold_Change-Unnamed_25

Genes (239): AASS, ABCA6, ABCA8, ABCA9, ABLIM3, ACACB, ACKR1, ACSS2, ADAM33, ADCY4, ADGRA2, ADH1B, ADH1C, AHNAK, AKAP12, ALDH1A2, ALDH1L1, ANKRD29, ANXA11, AQP1, ARHGAP20, ARID5B, ARMCX4, ARRB1, BIN1, BTBD7, BTNL9, C6orf89, CA4, CAV1, CAVIN2, CBX7, CCDC178, CCDC50, CCL14, CCM2L, CD300LG, CD302, CDC14B, CDH5, CDO1, CFD, CFH, CHL1, CHRDL1, CIDEA, CIDEC, CLDN5, CLIC5, CLU, CNTNAP3, COL14A1, COL6A6, CORO2B, CREBRF, CRIM1, CXCL12, CYBRD1, CYYR1, DAAM2, DCUN1D3, DIPK2B, DIXDC1, DLC1, DNAAF9, DPT, EBF1, EBF2, ECRG4, ECSCR, EDNRB, EEPD1, EFEMP1, EGFLAM, EMCN, ENPP2, EPS15, ERG, EZH1, F3, FAM13C, FAM162B, FAM43A, FAXDC2, FBLN5, FGF2, FHL1, FLRT2, FOXO1, FOXP1, FREM1, FXYD1, GALNT16, GAS6, GAS7, GCOM1, GIMAP8, GNAL, GNAQ, GPD1, GPIHBP1, GPRASP1, GSN, GSTM5, HLF, HOXA5, HOXA7, HSPA12B, HSPB6, IGF1, IGFBP6, IGSF10, IL11RA, IL33, INPP1, ITIH5, ITM2A, ITSN1, JAM2, JAM3, KLHL29, LEPROT, LETMD1, LHFPL6, LIFR, LIMS2, LMO2, LPAR1, LPAR6, LRCH1, LRRN4CL, LTBP4, LYRM9, MAB21L1, MAOA, MEOX1, MFAP4, MICU3, MMRN2, MOB3B, MTURN, NATD1, NDN, NDRG2, NECAB1, NOSTRIN, NTRK2, OAF, OGN, OMD, P2RY12, PABIR1, PAMR1, PARVA, PCNX1, PDE2A, PDE7B, PDGFD, PEAR1, PELI2, PER1, PER2, PER3, PGM5, PHYHD1, PIK3R1, PLEKHH2, PLIN1, PLPP1, PLPP3, PLSCR4, POU6F1, PPP1R12B, PREX2, PTPN21, PTPRB, PURA, RAP1A, RBMS3, RGL1, RHOJ, RILPL2, RNF150, RUNX1T1, SAA2, SAP30L, SCARA5, SCN4B, SCRN2, SEMA3G, SERPING1, SETBP1, SH3BGRL2, SHE, SLC19A3, SLIT3, SMARCA2, SMOC2, SNTB2, SNX33, SORBS1, SRSF8, SSPN, STARD13, STAT5B, SYN2, SYNE3, TACC1, TEF, TGFBR2, TGFBR3, THYN1, TIAL1, TIMP4, TINAGL1, TM4SF18, TNFSF12, TNS1, TNS2, TNXB, TSC1, TSHZ2, TSPAN7, TTC28, TXNIP, USP47, UTRN, VAPA, VEGFD, VPS36, VWF, WDFY2, ZBTB16, ZBTB20, ZBTB4, ZC3H6, ZCCHC24, ZFP36L2, ZHX3
Column: oncotarget-08-14003-s004.xlsx-Sheet1-Unnamed_2

Genes (132): ANLN, ASPM, ATAD2, AURKA, AURKB, BIRC5, BORA, BUB1, BUB1B, CCDC167, CCNA2, CCNB1, CCNB2, CCNE2, CCT3, CDC20, CDC45, CDCA3, CDCA5, CDCA8, CDK1, CDKN3, CDT1, CENPA, CENPE, CENPF, CENPM, CENPN, CENPU, CEP55, CKS2, CSE1L, CTPS1, DBF4, DCAF13, DDIAS, DDX39A, DEPDC1, DLGAP5, DTL, E2F8, ECT2, EZH2, FANCI, FEN1, FIRRM, FOXM1, GEMIN6, GINS1, GPAM, GSPT1, GTSE1, H2AZ1, HMGA1, HMGB3, HMMR, IQGAP3, JPT1, KIF11, KIF14, KIF20A, KIF23, KIF2C, KIF4A, KNL1, KPNA2, LAGE3, LMNB1, LSM4, MACROH2A1, MAD2L1, MCM2, MELK, MKI67, MND1, MRS2, MTFR2, MTHFD2, NDC80, NEK2, NSD2, NUF2, NUSAP1, OIP5, ORC6, PBK, PCLAF, PCNA, PLA2G12A, PNP, PRC1, PRR11, PTTG1, PYCR1, RAB22A, RACGAP1, RAD51, RAD51AP1, RNASEH2A, RRM2, RRP15, RUMY1, S100P, SACK1D, SGO2, SLC16A3, SLC52A2, SNRPG, SPAG5, SQLE, STIL, STMN1, TACC3, TBCE, TIMELESS, TIMM17A, TK1, TMPO, TOP2A, TP53RK, TPX2, TRIP13, TTK, UBE2C, UBE2S, UBE2T, UCHL5, UGGT1, UHRF1, WDR12, ZWILCH, ZWINT
Column: oncotarget-08-14003-s004.xlsx-Sheet1-Unnamed_9

Paper: PMC5355157 (part 2 of 2)
